Paper: PMC3584058
Source: Rummagene, which extracts columns of genes from supplementary tables. Genes are given as human symbols even where the study used another organism, and not in the table's order.

Column: pone.0056884.s008.docx-0-Gene_Investigated
Caption: a single-copy of hypoxia-inducible factor 1α (HIF-1α) was deleted in both CP-C and CP-D (**Table S6**)  Analysis of copy number alterations of genes involved glycolysis, oxidative phosphorylation and hypoxia regulation in BE cell lines. Gene symbol is the human genome Gene Symbol for the gene. Copy number gains are marked as ‘+’ and single copy losses as ‘−’. No double copy losses were detected in the genes investigated. *Note that prolyl 4-hydroxylases are inhibitors of HIF-1 mediated hypoxic resistance.(DOCX)  Click here for additional data file
Genes (28): PDHX VEGFB VEGFA PFKL VHL PFKP CA9 LDHB SCO2 PDHA2 HIF3A HK2 ATP5IF1 SLC2A1 SLC9A1 PKM LDHD CA12 PFKM PDHB HK1 VEGFC EPO HIF1A LDHC PGK1 LDHA PGK2
